Source: Rummagene, which extracts columns of genes from supplementary tables. Genes are given as human symbols even where the study used another organism, and not in the table's order.

Genes (50): PDGFD, SCG5, CRIM1, POLR2H, ST6GALNAC2, RACK1, NAA60, CYFIP2, TSPAN12, IFT20, FYN, PTDSS1, S1PR1, PPP4R3A, BABAM2, SPOUT1, OSBPL3, TVP23A, TM4SF19, MPDU1, CNOT4, PRRX1, POLR2F, NAA30, CHEK1, FBXL17, CHMP3, P4HA3, HTRA4, ARHGEF7, CSNK2A1, ETV6, PTPA, ARCN1, XKR6, KAT8, CDH8, PPIE, IFT74, TNNI1, KLHL5, NPLOC4, TECTA, IKBKB, FAT1, SYVN1, LEPROTL1, GABRR1, MRS2, LAMTOR4
Column: ebo-9-2013-285-Suppl.docx-1-Gene_symbol
Caption: true-positives was highest (95.4%) at the intersection of the three models. As shown in **Table S1**  Supporting information

Genes (39): CRIM1, HTRA4, PTDSS1, ETV6, CHMP3, FYN, LAMTOR4, XKR6, NPLOC4, CNOT4, IFT74, PPIE, PRRX1, BABAM2, MPDU1, PTPA, SYVN1, TECTA, CHEK1, ARHGEF7, TM4SF19, KAT8, PPP4R3A, KLHL5, POLR2F, RACK1, CSNK2A1, P4HA3, OSBPL3, MRS2, LEPROTL1, CDH8, FBXL17, SCG5, NAA60, NAA30, IKBKB, S1PR1, TVP23A
Column: ebo-9-2013-285-Suppl.docx-2-Gene_symbol
Caption: true-positives was highest (95.4%) at the intersection of the three models. As shown in **Table S1**  Supporting information

Paper: PMC3733729
